Gene lists read by software from the paper's tables and supplementary files (Rummagene). Names were converted to human gene symbols, whatever the organism studied; row order is not kept.

Genes (8): ACTB SKP2 FOXM1 PRL SLC2A1 IGFBP1 HOXA10 FOXO1
Column: 12958_2021_Article_775.nxml--Gene
Caption: ΔΔCt method, and the sequences of the primers for PCR are listed in Table **1**  Primer sequencesSKP2IGFBP1PRLFOXO1HOXA10FOXM1GLUT1ACTB

Paper: PMC8194034
